Paper: PMC5915066
Gene lists read by software from the paper's tables and supplementary files (Rummagene). Names were converted to human gene symbols, whatever the organism studied; row order is not kept.

Column: oncotarget-09-18198-s003.docx-0-Gene; oncotarget-09-18198-s002.docx-0-Gene
Caption: cell line panel (24%), possessed such FA/HR-variants (herein termed ‘FA/HR-affected’ tumors). Figure 4A and **Supplementary Table 5**
Genes (10): BRCA1 FANCA FANCC FANCD2 FANCF FANCG FANCM PALB2 RAD51B RAD51C
